Paper: PMC10662290 (part 2 of 2)
Source: Rummagene, which extracts columns of genes from supplementary tables. Genes are given as human symbols even where the study used another organism, and not in the table's order.

Column: LSA-2023-02128_TableS4.xlsx-Table_S4-Unnamed_7
Genes (2475): SDC3 LRRC27 SYT17 PACSIN1 FREM2 PTPN3 ARF1 MAPK15 TOMM40L PIGW EFNB1 VPS35 GEM ROR1 DCPH1 CPEB4 LLGL1 WFS1 SLC5A6 CEP295 CHST2 TTC8 RAB11B THAP5 MAGEE1 ZNF772 NOC4L APLP1 RHOBTB1 BRD8 HSPD1 TBC1D24 LRP10 CDK4 SLITRK5 LIG1 PNRC1 FIG4 HMX3 MRTO4 APTX LPXN SAXO6 NATD1 EXO1 MBNL1 USP3 ZNF177 MVP ARF6 FBXL12 RGS9 RAB11FIP1 HNRNPH1 FZD6 JAM3 ADCY5 PHYH VPS8 STBD1 RAB34 GPC3 CHD3 RIPK4 CYRIB DUSP8 SLC16A14 SLC37A4 CYP1A1 COQ10B MRPS27 ZNF594 MKRN1 GNL3 TRAPPC6A HMGN2 SCAMP4 NECTIN1 ZNF217 KIF15 KCNH8 RAP1GAP CNTNAP1 FEM1C TMSB15A LGALS8 MOSPD2 RELB ARK2C PCDHGA10 PCDH11X FIS1 NDEL1 NIPAL2 PHOSPHO1 NFX1 TIMM17B POSTN TRMT1 ZNF503 HHAT BAZ1B CA2 PRDX3 TIFA NDC1 MLEC GLOD4 NUDT21 SLC68A1 PFN1 SSRP1 OSR1 PDAP1 CNTNAP3B ABL1 RAB6A DHX33 SLC67A2 GYG2 LRRFIP2 BCORL1 WDHD1 CSMD3 CEP44 CHP1 SNAPC2 RPL22L1 SAMD8 LMO3 ALKBH7 TIMP1 PIK3CB CRTC1 UQCC2 TP53INP2 IL11 PDGFA RNPEPL1 CCDC138 ZNF816 STX2 CERS4 NREP NOS3 EGR3 PAICS PPEF1 NUP188 SMARCD3 CDKN2D LRRCC1 BAZ1A FLOT2 SMC3 PAPSS2 CCDC169 HCLS1 TMEM127 IPO9 TBCB HCK SNX5 BMP3 WWC3 VAT1 PLPP1 SOX5 POLD2 HMGXB3 COL17A1 KIF3A MCM4 LCORL ZNF197 TOP3A MAGI3 PCP4L1 IFT27 DIAPH1 ZNF214 GLUD2 NSD2 NKAP COL4A3 DOCK6 WWP1 GPATCH3 LMNB1 NFIX AMDHD2 LRRK2 RMI1 UCK2 NAA38 L3MBTL1 SDHA YPEL5 PCM1 GATA2 GNAI1 HOXB13 FXYD6 PACSIN2 SMC4 GNB4 GPAT3 KDM5B LRCH2 CCDC28A HPSE PNMA2 RFC1 RGS20 NUP155 ACAA2 RNF4 HOXC11 HID1 TCTN2 PAOX MRPS22 RTL8C EPHA6 TRPS1 LIMD2 RUVBL1 YEATS4 CDC34 ABCD1 TCF4 ATRIP LDOC1 ENTPD4 EVI5L EIF2B4 SIK1 PPP3CA OSBP ADK SLC29A1 COPA RAB6C FAM3A SUMF2 SHMT1 ANAPC16 MRM2 SIPA1L1 IQGAP3 SLC7A10 ZMYND19 ETFDH GAB3 PTGS2 MYO18A IMMT DDX21 IDH3G IDH2 PIBF1 PPM1F FAM168A TMEM14B KDELR1 GCDH DEXI GRAMD2B RNF187 SEC22C RNF24 LPCAT2 CSE1L FCHSD1 AKT3 IGFLR1 MKNK2 ATXN7L1 PHLDA2 FCGRT ZNF493 QRICH2 TUBA4A CPNE2 HMCES GPRIN1 CREB3 PGPEP1 CALCOCO1 ABCG2 ZNF329 NEU1 XRCC3 OPHN1 DTYMK APELA TEDC1 HCCS H3C15 SYN3 MPDZ DARS2 GALNS TFDP1 P2RY11 TIGD7 AKR1C3 RPRD2 COMMD6 ZNF730 NUP160 TSPAN17 TUBB3 RAD51AP1 P2RX5 MMS19 TMEM79 HLA-E ARMCX3 NUDT9 ZNF407 FXYD6-FXYD2 POU3F3 SLCO4C1 LSM6 MMS22L OGT NOL12 LAPTM4A NOP14 WDR19 RNF20 COQ8B PSME1 ACSS1 PRLR MAPK8IP2 FADS6 SYT6 MAPK4 GNG11 SSBP2 RTL8A ATPAF1 HAGHL IMPDH1 ZNF770 TPM3 AFF3 PRKX TAOK3 MGAT1 NPEPL1 TIMM21 MRPS34 RAD50 PLD5 GSTO1 DPP7 SUPT6H OARD1 SHC2 CDC42SE2 RHOT2 GPR160 SUMF1 AP3D1 SERBP1 TLE1 LUC7L2 ICAM5 STK38L KCNK6 C19orf25 NUDT5 SACK1G AKAP5 IL17RA VEZF1 SLC25A6 TSNAX UTS2R SPRYD4 ACACB MIER2 MON2 PGM1 CEP43 GCNT4 STARD7 DACT2 ZNF275 ZBTB4 RSPRY1 LDHB TM2D1 GOLGB1 RRBP1 SPCS2 RAD21 LIPH NHLH2 CCM2 PKM ADRB1 MSX2 RASL11B KMT2A TMT1B ATG16L1 TMEM130 HSPA9 SNCA JPT2 HDGF DHRS7 CELF5 SCRN1 MCU ZNF227 PEG10 ZNF219 TOB1 ADGRG2 BLM FUCA1 EFHC2 PCGF1 NMUR1 CEP162 STX12 RASGEF1B NMI FZD5 ARL8A PDGFRA PIGO XRCC2 HCN2 SLC25A30 RND1 NKPD1 NXPH1 SNX12 RANBP9 SIN3A H2AC20 CASP8AP2 NCOA3 ERBIN CASP8 UTP20 TMX2 GRB10 CTSO SNRPD3 NPTXR KCNH2 KCMF1 ABCA7 RHOD ADSS1 ZNF780B ETFB GSDME EXOSC2 PMPCA KAZALD1 CHI3L2 ZCCHC18 SMIM20 DDX56 SMIM10L2A ZNF555 ATCAY PRKAR2B CDC45 ZFX ANKRD18A TM7SF3 YJU2 LNPEP UNC5C ZNF700 ACCS PITX3 AFAP1L1 SET PGBD2 GJA1 MAPK12 FRS2 MCTS1 CCDC167 RFC2 PAQR7 E2F7 SLC7A3 SLC9A7 ZNF649 XKR8 PHETA1 RAB1B SVIP TESK2 KCNAB2 INAFM2 IPO4 PYROXD2 TP53I11 SRPX OGDHL XAB2 STK26 ZBTB39 PLD1 ZFP90 ELK3 PKMYT1 AGTRAP ZNF544 PLAAT3 PLIN4 RAB28 TRNP1 NUMA1 CYYR1 PGM3 SEC24A KALRN GPX4 FABP3 AKAP9 EIF5A TSPAN13 EPHX2 H3C14 ZNF282 TMA7 RXRA MRPL42 MPPED2 FMN2 BAG2 LARS2 PACSIN3 SLCO4A1 FAM216A PDLIM1 POFUT4 NUAK2 ARFGAP1 PTPN12 CALU NKX2-1 MID1 TESC STOML2 E2F3 CC2D1A PVR CDK18 ARCN1 METTL16 CERCAM ANAPC1 NEFL VPS37A THADA PTPRS CDCA7 AP5M1 CXXC1 ELOVL4 IGBP1 NPM1 RASGEF1A SURF4 ALKBH8 STEAP2 KLHL14 PNMA1 CRACD EHD1 BRIP1 DENND2A TAFA4 SELENOI MAF PCDH11Y PPT1 PCDHGA8 SF3A2 DYNC2I2 FAM241B TRAFD1 PTGFRN GID8 ANKFY1 PIH1D1 USP32 TRHDE MGME1 SLC4A2 THG1L LBR LRR1 LRRC58 H4C11 FGF11 TCF12 BRCA2 LSM14A TTN DLST PREX2 CRIPTO ANKRD24 HNRNPM ARPC1B SPOCD1 DDT LMBR1L TMPO TMED9 BLOC1S3 MYOZ3 PDE4B PLAAT4 ATXN1 C1GALT1C1 TBC1D4 NADK CENPVL3 SH3GLB1 PTPRU IAH1 CHD9 GASK1B NANOS1 TARS3 BORCS7 GNG2 CHAF1B ZNF606 PURA CARD6 CKB DHRS13 MAP2K2 CAD CDK2AP2 FAM234A AIP PWP2 MRTFB CD276 ALPK3 H2BC12L TMEM9B DHRS1 CTBP2 TACO1 ZNF644 INVS SLK ADAMTSL5 MYOF EEF2 LARP7 PIP4K2C HSD17B3 ATP11C KCTD13 RYBP AP3S2 INSYN2B DHFR RASA4 RRAD SEC24C NTN4 C2CD3 GSDMD CRIPTO3 SH2D1A DERL1 DIPK1A TOM1L1 TBC1D7 ACSL6 RAP2C SNX25 DDIT4L NRAS ZDHHC2 R3HDM4 FANCI AHNAK2 RANBP1 CASK VPS54 PUSL1 ANKRD33B SPTBN2 SORD ROBO1 LGALS12 PITPNM2 PRKD3 ESPL1 STRA6 GORASP2 BCLAF3 CD81 ZNF775 INAFM1 YPEL1 ZNF236 SPTAN1 PDS5A SARM1 PDGFC TMEM259 UXS1 SMPD1 SLC45A4 CIMAP3 ABHD17C KLHL17 SLC35G2 BSDC1 LRRC45 STX4 ATAD1 AARSD1 TRUB2 FHIP2A H1-4 TRIM9 EXT1 ATXN7L3B MLLT10 DMC1 MAPK11 ADIPOR1 ZSWIM4 QSOX2 BICD1 SEMA4A NCAPD3 TNFRSF10D P3H1 RAP1GAP2 TPBGL SHKBP1 ITM2C AP1G1 GOLGA3 HMGB1 POLD3 SLC2A12 SPG11 HSBP1L1 H2AC12 HSP90AB1 ZSWIM9 SIRT3 FGF2 ORC1 TPR REEP6 DCLRE1A DNAH11 CCDC91 DYM CCDC47 SNTA1 PHF8 HIRIP3 SLC25A3 MRFAP1L1 IL13RA1 PROC YAF2 PUF60 P2RX2 SBNO2 EML3 PJA1 HACE1 FUZ ALDH9A1 KMT5A ATF5 CPT1B GSAP QPRT C13orf42 PRSS8 FAM8A1 ADSL POU5F1B H4C9 DPP3 EPHA4 EXOC1 SIVA1 ELAPOR2 NAALAD2 RGS14 PRPS1 CCDC126 WDR20 SHC1 HAUS6 GDAP1 SMPD4 JAG2 CDH24 BLZF1 RIF1 DNAJC13 CAMK2D ARFGAP3 CLNS1A SMIM14 AGL NARS1 DACT1 TRIM62 MCCC1 TMA16 KIAA2013 JAK1 RHOC SUGP2 CCDC69 PPA1 ST8SIA5 POU5F1 TROAP POLR3K SETD6 LEO1 APOLD1 OGFOD1 SLC44A3 KY TMEM63C TGM2 RAD23B NUCLEOLIN ERBB2 TASOR LINGO3 SLC2A13 GCA ARFGEF2 ZNF518A PTP4A3 MBOAT1 MAP2K7 RAD1 MRNIP MCM7 ZNF185 GPR153 CUL7 MYO1B OAS3 REPIN1 HELZ2 CLIP2 LIN52 NCALD GIPC3 DPPA2 HOOK1 USP9X PLPPR4 SUPT16H COPB2 LCLAT1 TUFM AHR KAT2B TTC39A PHACTR2 DNM2 ADAM22 THPO CAMK4 MIB2 METTL17 SPIN4 PLOD3 CLSPN DPY19L3 SLC25A43 SCML1 STAP2 SEPTIN3 OCRL TRMU LOXL2 EXOC6B DAB2 F11R TTLL1 MYCL SCLY CENPK BAG4 CAMKV PIK3R2 UROS MTMR1 TYMS KIF1B SIGMAR1 GPHRB PCNA H4C3 BMP4 EPB41L4B RBPMS BOP1 B3GNT7 PCDHA3 ANXA1 DONSON ERAL1 BACE1 ARSD C21orf58 HRAS CCDC160 P2RX4 PXMP2 PHF3 IKBKE MCOLN2 CSRNP1 PDP1 SATB1 CHD5 CIAO2A UTP15 ATP6V1C2 RAB3GAP2 OSTM1 NAGLU TMEM168 RPA1 PSAP FADS1 NEDD4L DPYSL2 COPG1 SLC16A2 ADGRG6 C14orf39 LAMP1 RASGRF2 RAB4B SNX3 CORO7-PAM16 TMOD1 TRAF5 KIFAP3 CCDC34 HNRNPA2B1 NUPR1 PRDX1 ACBD3 LAMB1 CDKN2A HECTD2 ARHGAP32 WASHC5 GALM DDN KATNAL2 TNFRSF19 LRRC42 MELTF ZMAT4 WHRN TJP3 ARAF RCN3 MRPL38 MRPS9 NACC1 GCLC NAGPA IQCC GATM CAPG HEY1 XPO5 CAMSAP3 FAM219A STX5 SFT2D3 SAR1B TIPARP TCF19 NCCRP1 WDR6 CDCA2 C3 RAN SRSF1 IRAG2 RFESD MMP24 DDX46 CALHM2 THUMPD3 CYB5D2 EZH2 PASK ZWINT PPP1R1C AGFG1 WDR27 MAK16 DHX34 PLCB3 GNB1L CCDC33 LETM2 MAP7D3 TRMT11 BTRC NT5C2 RFFL TRAM1 KPNB1 C2CD4C GAP43 NTHL1 CCAR1 PPP3CB RAB1A RECQL SH3GL3 DPY19L2 MCUB MKRN3 NUCKS1 H3C2 ZNF440 PAK3 SPDL1 LXN FAM89B ARL1 NUP85 FREY1 NAP1L2 TNNT1 COLEC11 ARHGEF18 SYCP2 RAF1 WIPI1 ARL6IP6 UBE2B SLC27A1 ACVR1 ZNF343 GPS2 TRAPPC5 ISM2 LRFN5 ACADM REXO1 TECPR2 SAT1 DSTYK ELAVL2 RPL8 CLDN7 TK1 PTCH1 AZIN2 HS6ST3 CPNE3 SPINT2 HDAC3 GALNT10 B3GALNT2 BRIX1 DDX60L JARID2 WBP4 TENT5A RAI14 IL20RA MEIS1 PRPF19 PIF1 TMEM107 NUP88 RASGEF1C CENPM GJA3 ZNF33B CCDC186 PRRX1 TRIM65 TMEM205 EIF3C CSTF2T PRELID3A ANP32E CHODL POLD1 SEC61A1 SCUBE3 CSKMT CAPN5 ZNF688 CLCN2 PAX6 AIMP2 RNF40 PALD1 FBXO45 CCAR2 TUSC2 ANAPC2 TONSL WBP11 MCMBP CCDC106 TNFRSF12A ATP1B1 MARK4 DTL RPUSD4 HERC4 GADD45GIP1 UNC119B UBFD1 TPP1 IL32 MLYCD RCC1 SYNM PYCARD HIBCH HPD FAM3C TPI1 NFKB2 HAGH CPED1 KCNK1 PEX19 CALM1 ZBTB25 MPND RFT1 GABARAPL1 COL6A2 CPEB2 NOLC1 SERGEF LAMB2 MAEA ZNF518B SERHL2 BTN3A2 MACF1 MRGBP MXD4 BLCAP LIFR UGP2 CCDC15 SH3GL1 MLH1 SERTM1 GSTP1 KCNQ1 HEYL S100A13 DCAKD TRPC4AP EGF NKX2-2 SLC27A2 TRIM14 BBLN NFATC3 ARID3A PCYT1B CDA APC2 PCDH20 RBP1 P4HA2 CHFR TLE2 ANO10 PRKAR1B TMEM87B CCDC51 ANXA5 ARHGAP36 BRI3BP CDKN1C KCNK9 F8A3 PHB2 CGNL1 RAMACL TLNRD1 SLC1A1 CEP68 PABPC4L SHISAL1 MYBL2 WNT10B USP46 CRACR2A SFXN4 ASCC3 TRMT2A SUZ12 YIPF5 DNAJC15 NPR2 MRPS25 H3C4 WARS2 SH3BP5 IDO1 CCN1 PFAS HPS3 CTSC ZFP69B TUBB4A CHD2 HTRA1 AOC3 ZNF704 EXD3 PMS2 ARHGEF37 TEDC2 ADGRV1 NUFIP2 HOPX FAM171A1 MOSPD1 TAB3 CCNE2 ZMYM1 DHX9 CDK5RAP2 CA11 RAB9B SLC2A8 USP47 NAT10 ZNF280C PIAS2 ARRDC4 DOC2A CACNA1I MYO10 APOE CHRD MAGED1 CES3 MRAS NUP93 EPM2AIP1 ZNF706 LCMT1 HHIP ZNF599 ZNF404 ESCO2 RAB11FIP4 SHE ORAI1 AKR1C1 CSMD1 ITGA9 SESN3 EIF2AK3 ZNF232 RCC1L ERP44 MRRF CST3 IFIT1 VHL PLAAT5 PGAM4 STX3 SERINC2 EPM2A PRSS12 NLGN3 CHIC2 COQ4 FOXO1 RRM1 ACSL4 HES4 MPV17L2 MTMR10 PLEKHH3 ME2 ITGB1BP1 SHROOM4 ACOT11 MAZ EEF1A2 AP5B1 CORO7 ENTR1 ATOSB FAM90A1 MTF1 TMSB4X HAPLN4 ABHD4 H3C1 U2SURP GRIK4 IRF2BPL CREB3L2 BNC1 CARD10 SH3KBP1 UBTF PRIMPOL DHCR24 MRPS2 FMC1-LUC7L2 MYO1D PHKA2 COG3 HAND2 LEFTY2 DLX5 MAN1A1 NRBP1 BRSK2 SEMA6B ELL2 EPB41L5 HACD4 HOXD13 CAMTA1 ADPRH NDUFS2 WWOX B4GALT5 RANGAP1 MEIOC MAGED2 TAF13 SYNCRIP RAB32 SUSD5 RWDD2B CEACAM19 SELENOS PRIM1 DPP9 MAP1LC3C GSTM2 USP37 H2AZ1 KNOP1 PLLP ADAM19 GSDMB ZC3H6 ADAMTSL1 FADS2 BCKDHB TBC1D23 ZCCHC8 LRRC4B PTCHD1 PIP4P1 TOM1L2 EPHA10 ZNF449 SERPINF1 FAHD1 RHBDD3 ARF4 SLC25A41 RFC3 ATP6AP2 ITPR3 BTNL9 RBPJ RAD9A SLC39A1 LAMP2 NIN CNN1 SEMA3E PIGV SART1 GDI1 LSM14B CCND2 PALB2 CFAP20DC SPTY2D1 PIAS4 DCBLD2 UNG SMC2 H3C8 KIAA1614 PAQR4 SLC25A40 CCP110 IRAK3 RBFA KLF9 CHN2 YIPF6 GATA3 HLCS IRS4 ARHGAP44 IVD BEND4 WEE1 TMEM8B IL4R FAM241A CACTIN CPT2 PDE6D CRYM TEAD4 FCGBP NDRG1 E2F8 PATJ HCN3 PICALM DDX47 RUFY3 FARS2 VAMP7 REEP1 RAB9A COX15 EXOC4 SPRED3 WSB2 LHPP SLC44A2 APH1B SLC2A11 MT2A TLE6 RNF157 MAP3K4 MT1M PER2 BCLAF1 EFNB2 PEX26 IVNS1ABP MRPL11 SGK1 EIF3A BROX RAB36 RTEL1 BCR ZNF536 PRKAA1 PDIA4 NME4 FOXN4 PLEKHG1 SLC19A3 MYH9 CEP63 MYDGF SLC41A2 MFSD12 PHF19 MAP3K15 POFUT2 PSPH CTR9 COL19A1 ICE1 DLC1 MYO9A RRP1B VCAM1 SLC2A4RG TMEM116 PDSS1 RLIM CRYBG3 SCAMP2 DEPDC1 TLN1 FILIP1 C8orf76 GNAL BICC1 SLIT3 KXD1 SEMA3D CXorf38 VCF1 TMEM263 SGSM2 SRSF10 OSBPL5 PRCP PRXL2A SLC4A8 MMGT1 RHOB C2orf72 SEC23IP TRIM66 PLEKHO1 ROCK2 GALNT5 UBE2A CHIC1 KSR1 IPO5 TNPO2 CLCN4 TBC1D15 MBD2 DDX59 IRX2 YIPF2 PATZ1 SART3 TPRG1L EME1 FLT4 ASAP3 CDC25A NPR3 FANCC COL4A4 NRBF2 ALG13 SURF2 SMYD4 MEMO1 KIF18A FEN1 CAAP1 PURG TGS1 EXTL3 ENSA RNFT2 DLAT MALRD1 DST MCPH1 LYRM7 RAC3 LCP1 SLC6A16 CRIP2 IMPDH2 RAB5B DNAJB2 NAPG GPR88 PCSK5 SEMA7A E2F2 ETF1 TGIF1 WDR90 MEIOSIN COLGALT2 CDK2 SLC35A2 CEP290 DPYSL5 ANP32A SERPINB9 GLMP SH2D2A NEB INPP5F CRY2 PAXBP1 IL6R TMED1 FICD TTPA ZNF346 C9orf72 GSN ESR1 ANKRD9 WBP2 LPL CD99L2 ANKS1A PDGFB ZNF664 GTF3C4 TRAF3 EZH1 DHRSX DIO2 NBN NLGN4X MCM3 SDK1 LMTK3 KIAA0753 ATG4D ARMH4 SSR2 OSGIN1 ENOSF1 SPHK1 CHRNA5 MCM2 MEIS3 PPP1R16A RABEP1 NAGK IFT38 MOCS2 ATAD2 UBC PROB1 GLG1 SOX4 TP53BP1 KCTD21 ADAT1 TUBA1B DHRS2 ZNF724 PER3 PNPLA6 CHPF2 PPM1H CREB1 NOMO2 MT-ND6 LGSN AK2 CENPF XPNPEP1 PIK3C2B IFI6 C1QTNF12 ERCC6L2 GLUL SMAD7 H4C12 NELFA MCAT AURKB UBQLN2 GALNT12 PEPD ZC3H8 ZNF718 KIF20B MRPS16 TIPRL SCN1B CASZ1 TSPYL2 SRP54 TSPAN31 ZIC5 PLEKHD1 HASPIN ZDHHC9 PLS3 EDEM2 THAP7 TTLL7 SLC38A12 CASTOR1 PHKA1 CNOT10 PCDHB5 COTL1 TMCC1 HSD17B8 SEMA6D EBF2 HINT2 OGA ATP5F1B HIC1 RBM19 XPO4 BRCA1 LSM4 NAV2 GPR37 PIM2 FTO PLPPR3 TTC3 TPST2 LIMK1 RRM2 ABCB7 RBM47 FOXP2 ETS1 ZNF30 ZFP1 TMED7 LY96 DDX49 PLXDC1 PCDH19 TENT5B NME1 RPSA2 MYL3 DNAJC9 PRKRA NUDT10 TFAP4 SHLD1 QRSL1 SMS TPMT QTRT2 B3GALT9 CTSB RYR1 TFAM APOBEC3B SHLD2 MOAP1 MAP2 MYOM1 TGFBR3L GUCY1A1 GSTCD ZSWIM3 ARHGAP1 CFAP300 GALNT18 SNAI1 EFHD1 PIP5K1B KCTD8 DNAJC6 PIK3IP1 NCOA4 NCAPG FAM120AOS PDE4A SRPRA INSYN1 TAGLN3 TRPC4 CUL4A SNAPC3 ANKLE2 TTYH2 EYA4 PLA2G15 BLACAT1 ERFL SERPINH1 RRP7A LRRC40 EMD CSPP1 TINCR PLP1 C19orf12 ATP6AP1 FAM13A VMP1 OTUD5 TEX19 ABCB10 STAG1 HMGB2 EBAG9 FUT4 NDUFA9 PNPT1 H4C2 RRM2B FAM124A AP2B1 RUNDC3B COX11 SEMA4G NFATC2IP RECQL4 LMCD1 LTBP2 MAPK10 ASMTL CTSF GREM2 STK11 KCNC1 WLS MBTPS2 MFGE8 SPIRE2 DLK1 SULT2B1 SLC2A3 CACFD1 NCAPH2 HERC3 SPNS1 SLC41A3 ARRB2 MAGED4 SLC36A4 SLC12A2 FOXD3 LRCH4 PTGES3L-AARSD1 H1-10 USP1 FDXACB1 TMEM163 NIPAL3 SPMIP6 SLC13A5 UBL3 VOPP1 CAPRIN2 ZCCHC14 CCDC149 SLC7A1 FBF1 TTC38 SAT2 SNCG DENND2D CHST6 SEC24D GPATCH4 OTUD3 STMN3 CBX3 H2AC11 CCNJ PDE4DIP OLFML3 IGFBP4 HS6ST2 MTDH HEXIM2 HSD17B6 POC1B OPTN CCNYL1 HOMER3 TTYH1 NUCB2 ZNF75D TOLLIP FAM43B RTN4RL2 WTAP RBFOX2 ELFN2 DEGS2 HSD17B14 BMPR1A SEC61B KIF22 TRMT9B ILRUN MMP15 MOB4 CALCR ZNF652 LGALS1 PDZD7 BCL2 GDF7 SLC25A44 SUCO PLOD1 GINS4 CBX2 NECTIN2 BDH1 SLC43A3 KIAA1143 CNR1 HK2 PTCD2 LIMS2 WDR62 ZFP36L1 GART SLC17A5 LAMA4 CCNG1 SERINC5 GRAMD1A PRPF38A CADM1 PRRC1 TMEM43 TRIP13 ZBTB2 CPT1A CYP2E1 RAB15 HOXA7 DAPK3 FANCD2 GRIA2 KDM7A EEF1B2 PUS3 NKX2-3 IMP4 CD40 H1-3 MT1X GNG7 CNPY2 OST4 RELN EOLA2 ITM2B ATG4A ALG1 GRIP1 GLRX ASCC1 PKN3 UBXN11 KLC3 MAP7 ZER1 PLIN3 SEMA3G KDM4B TEAD1 TIMMDC1 ARL15 POMC ZFR2 SH2D4A HILPDA PRICKLE3 SPINT1 RAP2B CS CDX2 GBA1 CHPF PDE3B DLK2 INO80 HOXC10 KLHL36 MYO19 NAA50 KLLN EVX1 TRAP1 TLX3 PLEKHG4B MOSMO PRRT2 SPIN1 SKA1 TXNDC16 SHTN1 OVGP1 H2AJ GEMIN8 PARP3 RAMAC GFM1 TMF1 SMIM10L2B ZNF287 RND3 SEC13 C1QBP SELENOM ARMC1 HACL1 MYO5C FNDC10 OSR2 ZHX2 KCNJ10 ADA2 KMT5C TTBK1 VRK3 WDR13 ANP32B SMAD9 LRFN4 GNG5 PARP8 ZNF19 SLBP KIAA1549L IGSF9 TMEM214 NOP56 LRRTM3 FOXM1 WDR45B IRAK1 DNAJA3 UBE2Q2 SCML2 MAP6 MDFIC FBLIM1 ALDH7A1 RBM10 S100A10 DDX18 NOC2L KLHL18 PSIP1 SLC37A3 ACER3 BARD1 TBX2 EML5 RAB39A ZBTB18 JUND ZNF736 HABP4 MICALL2 HIRA KIAA1191 MAGOH MRPL21 XRCC1 PCDHGB1 DNAH1 SIPA1 ACSL3 EFS C3orf70 PAX2 COG6 UBE2E1 MRPL49 PRMT5 ARHGAP11A CFAP95 RABAC1 DUT EXOC8 UGGT2 CNPPD1 USP40 SELENOT VPS37C SFXN1 PIP4P2 SLC35D1 NET1 TCEAL9 ANTXR2 NBDY EBF4 STX8 SLC25A12 FBXO41 ATP9A DAP YIPF1 OXSM BCAS4 SLC43A1 ID2 ALOX12B ZNF572 MT1F PA2G4 ALS2CL QSOX1 DCLK2 PCLAF RAB3B PTH1R TXNL4B WNT3 ASL EED MYLK COL18A1 MAPKAPK2 ZNF23 HAPLN3 AJUBA SLC2A14 POLA2 SIAH1 TSFM USP25 IFT56 CC2D2A PNMA8A CKAP4 SLC39A6 BFSP1 EPB41L1 USP6 TOMM40 BZW1 GOLGA5 CILP CD207 GNA13 ZNF367 CLDN23 DCAF4 DCAF11 ADAMTS1 MCM10 DHX38 GEMIN5 TRAIP NLE1 NFE2L2 MTG1 AP4S1 ACADL LHX1 BAG3 TMEM47 ARHGEF6 KATNB1 FOXO4 SLC25A19 ANXA11 TRAPPC1 EBF3 TAP2 CCDC141 EPSTI1 SEC31A GRPEL2 ZNF256 GPR157 LINGO1 FRMD6 RMND5A PORCN MORC4 TSN TTL TRMO FBXO44 PCDHGA1 UHRF2 GOLT1B TMEM39B FKBP1B SKP2 HOXD8 COMMD9 DRAP1 NFIB PDZRN3 RILPL1 DAPK2 MRI1 MTM1 CHCHD4 SLC25A27 NXN FBXW4 MYO6 D2HGDH GRM8 HOXA5 ZNF622 PID1 FOXA3 RASA4B NUCB1 SLC16A7 RAB43 STK10 ERF ZNF22 SSBP4 MED14 KCNQ4 ADRA2C MARCHF2 PHF10 TTC14 DMGDH POLE SEC22B GRAMD1C CNN2 RCCD1 CAMK2B RCN2 TERF2IP NEMP2 DNAAF5 RAPGEF2 EEF2KMT BTBD2 SREBF1 HACD2 AK4 CD8A SLC35B3 SETD4 PSMC3IP CALD1 MYO3B RNASEH2B MRPL1 PSMA7 PIPOX UBAC1 ADAMTS9 ANKRD13B FLI1 TMEM164 CDKL5 S1PR2 FAM162B GMNN RPL39 CHIA CORO2B PRKDC RNF181 B4GALT4 DEPTOR ECI1 DUS4L FBXL6 TBC1D14 COQ9 IGSF8 PTEN MIX23 SLC17A9 DBN1 HOXB2 RIMBP3C CEP250 BDP1 ITGB5 CDCA3 KHDC1 BRI3 OSMR SYT12 CDKN1B MCM5 PINK1 MME SLC7A2 L1TD1 TMCC2 CRMP1 KNTC1 ARPC4 SNX9 NOG CDK16 WDTC1 DEK KIAA0586 ABCC4 CTNNBIP1 CCDC57 DCUN1D4 SCLT1 UCKL1 TAPT1 ZNF740 DMD LRFN1 ZMYM4 CD302 SASS6 NTN5 MFF ZNF462 CYP1B1 HMGA1 NPTN COL11A1 FN3K RAB18 TMEM178B LUZP1 SCN9A BET1L RHNO1 GPKOW AKR1A1 KHNYN ITSN2 NUP205 IQGAP2 TBL1XR1 NGFR METTL8 IFRD2 ADGRG4 NDUFS1 SYNJ2 NSFL1C NRDC AASDHPPT COA7 MRM3 SESN1 ERAP2 CEP128 MAN1B1 PLPPR2 AHCY GOSR2 NCAPG2 NUDT11 RIMBP3B MRPL17 SH3RF1 ADAMTS5 ZNF160 ABCB1 NID2 PIP5K1C TOP2B POGLUT3 GPRASP3 PPP2R3A TPCN2 TMCO6 DENND2C ONECUT2 MGST3 ZC3H15 ZXDA KCND1 TMEM220 ARMCX5-GPRASP2 OLFML2A SPIN2B SDR39U1 FAM50A CDKL1 SLC39A11 FAM234B ATP7A ARL4C CMBL ZNF385C FBXO17 SAC3D1 TMEM248 EIF4G2 BBS9 TRPV4 TRIP4 CTPS1 LRRC32 ARG2 RELL2 GTF2H3 PGAM5 NRTN MDN1 YWHAZ NUP50 MBTD1 RPS28 AMPD2 YY2 UBQLN4 DCXR PLEKHB1 DCLRE1B ATP6V1E1 RNF214 UBR5 PLXND1 OXSR1 RTN1 IRGQ STAM2 SEL1L3 GPI TNFAIP3 BCS1L BLVRB LRATD2 COL2A1 TOR3A KIF13B STIM1 CENPVL2 CDCA5 CYP26A1 PTGES2 TUNAR SLC67A1 ANKRD28 SAMD11 PPIF FAM47E-STBD1 LRRN3 FAN1 ATP2B1 NMNAT2 PLD3 NUAK1 LARP1B MUTYH SEMA4B FPGT GATB ODAD4 NUB1 CORO1C APOBEC3C DDX27 EMILIN3 BRWD3 APOBEC3G PARM1 TRIM74 TMEM219 STAC SYT11
